Paper: PMC10037327
Gene lists read by software from the paper's tables and supplementary files (Rummagene). Names were converted to human gene symbols, whatever the organism studied; row order is not kept.

Column: jf2c03790.nxml--compound
Caption: 0.38–1.1 ng g–1 dw from C8 to C13 (no uptake of C12 and C14; **Table 1**)  Concentration (ng g–1 dw) and Total Uptake (ng) of PFAS in the Mushroom Hats Grown in the Spiked Substrateaharvest 1sub (n = 3)C3C4C5C6C7C8C9C10C11C13PFBSPFHxSPFOS
Genes (8): C12orf57 C3 C4A C5 C6 C7 C9 SUPT20H
